Gene lists read by software from the paper's tables and supplementary files (Rummagene). Names were converted to human gene symbols, whatever the organism studied; row order is not kept.

Genes (10): CD244 TNFRSF9 NGF TNFSF11 NTF3 CSF1 CCL19 CCL13 DNER CCL8
Column: 41598_2019_Article_51527.nxml--Inflammatory_marker
Caption: The sub-analysis included 226 pregnancy samples and 1**3**  Seasonal variation of significant inflammatory markers in pregnancy (n = 226) and postpartum (n = 131) samples among women without depressive symptomsPregnancy samplesVEGF-ACSF-1CD244MCP-4MCP-2TRANCEIL-15RABeta-NGFDNERTNFRSF9CCL19Postpartum samplesNT-3

Paper: PMC6814733
